Source: Rummagene, which extracts columns of genes from supplementary tables. Genes are given as human symbols even where the study used another organism, and not in the table's order.

Genes (13): MMP26 MMP8 MMP27 MMP14 MMP3 MMP13 MMP10 MMP2 MMP12 MMP7 MMP9 MMP15 MMP16
Column: v1.xml-Table_1-MMPnumber

Paper: PMC3972011
